Paper: PMC13584260
Gene lists read by software from the paper's tables and supplementary files (Rummagene). Names were converted to human gene symbols, whatever the organism studied; row order is not kept.

Column: 12887_2026_7267_MOESM1_ESM.xlsx-gene-gene
Genes (136): ABCD1 AFF2 ALX4 ANKRD11 ASH1L ASPA ASXL2 ASXL3 ATIC ATRX AUTS2 B4GALNT1 BCL11A BCL11B BRAF BRCC3 BRWD3 CAMK2A CAMK2B CASK CC2D1A CD96 CDK13 CEP152 CHD2 CHD3 CIC CNKSR2 COL9A2 CREBBP CTCF CTNNB1 DCX DDX3X DLG3 DNMT3A DVL1 DYNC1H1 EBF3 EEF1A2 ETFDH FBN1 FBXO11 FLNA FMR1 FOXG1 FOXP1 FOXRED1 FTSJ1 GABRA5 GALT GATAD2B GNPTG GRIA3 GRIN2B HCN1 HSPG2 HUWE1 IGF1R IGF2 INSR IQSEC2 KANSL1 KAT6B KCNH8 KCNQ3 KCNQ5 KDM5C KMT2A KMT2C KMT2D MAP2K1 MBD5 MECP2 MED12 MED13 MED13L MEIS2 MTRR NAA15 NALCN NBEA NIPBL NLGN1 NLGN4X NTRK2 PAFAH1B1 PAH PCDH19 PCNT PHF21A PPM1D PPP2R1A PQBP1 PTCHD1 PTEN PTPN11 QRICH1 RAB39B RECQL4 SATB2 SCN2A SETD5 SHANK3 SHOC2 SLC22A5 SLC25A13 SLC26A4 SLC6A1 SLC6A19 SLC6A8 SMAD4 SMC1A SMC3 SON SOX4 SYNGAP1 SYP TBL1XR1 TBR1 TCF4 THOC2 TMEM231 TMLHE TRIO TRPS1 UPF3B VPS13B WAC WDR26 ZBTB18 ZEB2 ZMPSTE24 ZNF292 ZNF41 ZSWIM6
